Paper: PMC8782468
Source: Rummagene, which extracts columns of genes from supplementary tables. Genes are given as human symbols even where the study used another organism, and not in the table's order.

Column: ppat.1010176.s006.xlsx-Sheet1-SYMBOL; ppat.1010176.s004.xlsx-Sheet1-SYMBOL; ppat.1010176.s005.xlsx-Sheet1-SYMBOL
Caption: 2 with proteins such as CD14, HPR, MNDA and several SERPINAs (Fig 8C and **S6 Table**)  Proteomics table comparison wave 1 vs wave 2.(XLSX)  Click here for additional data file
Genes (256): A1BG, A2M, ACAA1, ACSBG1, ACTB, ACTC1, ACTG1, ADAMTSL4, ADH4, AGT, AHSG, ALB, ALDOA, AMBP, ANG, ANGPTL3, APMAP, APOA1, APOA2, APOA5, APOB, APOC1, APOC2, APOC3, APOC4, APOD, APOE, APOF, APOH, APOL1, APOM, ARHGAP18, ATP5F1B, AZGP1, B4GALT1, C1QA, C1QB, C1QC, C1R, C1S, C2, C3, C4B, C4BPA, C4BPB, C5, C6, C7, C8A, C8B, C8G, C9, CAP1, CCL14, CCL16, CCL18, CD14, CD5L, CFB, CFD, CFH, CFHR1, CFHR2, CFHR3, CFHR5, CFI, CFL1, CFP, CHI3L1, CLEC3B, CLIC1, CLU, CNN2, COL18A1, COL5A1, COL6A1, COL6A3, COLEC11, CORO1A, CP, CPB2, CPN1, CPN2, CPS1, CRP, CRTAC1, CSRP1, CST3, CTSG, DDT, ECM1, EFEMP1, ENO1, ENPP2, F10, F11, F12, F13A1, F2, F5, F7, F8, F9, FBLN1, FCN3, FERMT3, FETUB, FGA, FGB, FGG, FKBP4, FLNA, FN1, GAPDH, GC, GNPTG, GPLD1, GPX3, GSN, H2AC15, H2BC12, H3-3A, H4C11, HABP2, HAMP, HBA2, HBB, HGFAC, HLA-A, HP, HPR, HPX, HRG, HSPA1A, HSPA5, HSPG2, HTRA1, IGF1, IGF2, IGFALS, IGFBP2, IGFBP3, IGFBP4, IGFBP5, IGFBP6, IGFBP7, IGLL5, ILK, INHBC, ITGA2B, ITIH1, ITIH2, ITIH3, ITIH4, JCHAIN, KLKB1, KNG1, KRT1, KRT10, KRT18, KRT2, KRT9, LAP3, LBP, LCP1, LDHA, LIPC, LTBP1, LTF, LUM, LYZ, MAN1A1, MBL2, MGP, MINPP1, MMP2, MMRN1, MNDA, MSN, MST1, MYH9, MYL12A, MYL6, OAF, ORM1, ORM2, PCOLCE, PDIA3, PDLIM1, PF4, PFN1, PGLYRP2, PKM, PLEK, PLG, PLTP, PON1, PPBP, PPIB, PRAP1, PRDX2, PRDX6, PRG4, PROS1, QSOX1, RAP1B, RARRES2, RASGRP2, RGN, RNASE1, RNASE4, RSU1, S100A8, S100A9, SAA1, SAA2, SAA4, SELENOP, SELL, SERPINA1, SERPINA10, SERPINA3, SERPINA4, SERPINA5, SERPINC1, SERPIND1, SERPINF1, SERPINF2, SERPING1, SF3A1, SFTPB, SFTPD, SHBG, SORD, ST6GAL1, TAGLN2, TCN2, TF, TFPI, TGFBI, THBS1, TIMP1, TKT, TLN1, TSKU, TTN, TTR, TUBA1B, TUBA1C, TUBB, VASP, VCL, VTN, VWF, WARS1, ZYX
